Paper: PMC10067414
Source: Rummagene, which extracts columns of genes from supplementary tables. Genes are given as human symbols even where the study used another organism, and not in the table's order.

Column: CAS-114-1519.nxml--Protein
Caption: and proteins. The results showed that NONHSAT024276 could potentially bind to 11 proteins (Table **3**)  Proteins interacting with NONHSAT024276, as predicted by catRAPIDHNRPKLN28BTADBPFMR1PTBP1SRSF3SRSF7SRSF9HNRNPA1ELAV2CELF1
Genes (7): CELF1 FMR1 HNRNPA1 HNRNPK SRSF3 SRSF7 SRSF9
